Paper: PMC12721125 (part 108 of 164)
Source: Rummagene, which extracts columns of genes from supplementary tables. Genes are given as human symbols even where the study used another organism, and not in the table's order.

Column: peerj-13-20467-s006.xlsx-c5_go_v2023_2_Hs_symbols-Unnamed_419
Genes (424): TRPM4, PROK2, FCER2, MACROH2A2, TIAM1, OSBPL7, SNX20, DYRK3, KIF26B, HOXB8, SCNN1B, FICD, ERCC1, NTSR1, RPA2, UPB1, SURF4, IDO1, WDR18, NEURL1, PPP1R13L, IL6ST, NPPC, MAS1, MYLIP, NDUFC1, MARCHF1, PRKCI, GRIK5, PIK3R3, PLCB1, TAOK1, CPT1A, WASHC2C, INSR, HDAC1, KIRREL1, MAP3K12, SOX2, YY1, DNAJC30, ENPP1, SLIT2, IGF2R, MBD3L2B, MYO18A, POFUT2, SH2B2, NPY, H4C11, SOX4, PROCR, PHACTR4, PRKAG1, TRPM3, RAPH1, INPP5B, DMAC2L, DCHS1, FFAR4, DR1, RND2, HPX, PLK1, RNF8, TM4SF5, OR6S1, HDAC7, IGF2BP3, STAT1, EFNA1, FBLN1, GPER1, PARK7, SNAP25, TNF, RHOXF1, GMFB, MXD4, GCK, RNASE2, VAMP1, ZP3, LPCAT1, SOD1, LAMTOR1, HAS2, TXNIP, PI4K2A, NTS, HSPG2, RANBP3, SLC46A2, DTYMK, WNT2, ZNF24, GREM1, UBOX5, MOB2, IL4R, FGF13, VPS4A, XPA, HOXA11, DNAJB12, SGIP1, M6PR, HTRA4, NFE2L2, ELFN1, NLGN4X, REG3G, PPY, DSTYK, EXOC6B, SVIP, TOPBP1, SPINT1, GET3, KLHL41, RCHY1, INPP4A, NEK7, TCIRG1, SCN11A, RABGEF1, TMEM25, IL33, HAUS4, RBX1, XPR1, KGD4, P2RX3, OGT, PRSS3, ITGAM, SMARCD3, H1-3, NETO2, PDGFA, KCNS1, OR8D1, OCLN, LHCGR, SHH, TBL1XR1, NHS, EIF3C, PRKCA, EBF2, LDHC, MBL2, USP20, RASA3, GPRASP1, SORT1, TERF1, DAP3, PPP3CA, SLC23A1, FGF3, GNAI3, DDX3X, GJA1, NLRC4, SCT, GGPS1, RASIP1, RMND5B, SASH1, SIPA1L1, ZC3H18, NXN, FLNA, NBR1, TSFM, MEFV, PSMB11, KDM4D, GORAB, HLA-DRB1, RAB3GAP1, EFHD1, GRM5, DYNLT1, DGAT2, SPI1, PLEKHM1, TNFAIP6, JTB, IRS1, MAPK14, SLCO1C1, PAK2, EZR, SPATA13, RPP25L, ECHDC1, USO1, THBS1, KIF18B, ERCC6, NEK10, LEPR, NOTCH4, PRLH, KIF5B, WRAP73, PKD1, HDGFL3, SLC9A1, L3MBTL3, PDP2, DDX56, THOC2, IMPACT, IL1RAPL1, IGFBP6, EFNB3, OMA1, SLC66A2, IL1RAP, RAMP3, TMEM106B, TMSB10, HPN, NAGLU, PTGIS, PTRH2, ZNF16, MYO1C, SEMA6A, JMJD6, GABRG1, FRZB, HMHB1, SEC16B, SCN4A, SNX6, KCNAB2, FBXL7, ESR1, MYMK, RNF40, KCNIP1, SEMA3F, LSM11, PSEN1, WAS, TCF23, LPCAT4, KALRN, TFRC, PLCG2, LRRK2, JADE2, SNRPD3, SORBS3, SMAD3, POLB, ITGB1, SV2B, OSBPL6, ERCC3, PAIP2, SLC12A2, UHMK1, IL12A, OR1L3, GUF1, PYROXD2, MPC2, GRN, UQCRQ, YTHDF2, STAT3, SLC25A1, EGFR, POP7, MCIDAS, HNRNPH3, UGT2B11, DOP1B, NEDD4L, WNT3, OR8U8, OR6F1, DHFR, LILRB4, HVCN1, DNAAF1, SMTNL2, VEGFA, DOK3, LGALS9, FERMT2, STX1B, SIX2, ECM1, ZEB1, FAM8A1, F2RL1, SLC24A1, SDHAF4, CXCR5, PHAX, PTPRN, ETV5, MED31, GBA1, SLC25A4, HLA-G, SLC7A5, FBXO7, GCLM, LAG3, LIMK2, ITGA10, SPN, PIAS4, CXADR, IL20RB, VPS13A, VWA2, GCKR, PAXBP1, RARG, PRLR, LAMP3, TTBK1, PPIC, PCGF6, SLA2, TBX1, LETMD1, NOL9, FBXO2, SLC6A6, UBE2B, LGALS9B, ORM1, TUBG1, PHLDB1, CSNK1G1, HSPA1A, HOXA6, LACRT, TLR4, PIMREG, CTDSP2, GCN1, KANK2, HIKESHI, P2RX7, MAST3, KLK14, EGR2, SNX9, KCNA2, PADI1, EIF5A2, DLG4, PIK3CG, LGALS1, LONP2, STAT6, TRIM63, TRA2B, SMARCD2, GSDMC, KRTAP19-3, SLX4, GEN1, MITD1, KIF14, FBXO5, PRKCE, PLSCR3, PRDX1, MIF, OR56A1, TSPAN17, RAB7A, RAB6A, GGTLC2, VAMP7, UNC119B, MPND, OR1L8, SIRT1, KRT76, EIF2B5, SLC39A12, LEP, HES1, LHX8, FMR1, HOXB3, GATA1, PKN1, PAK6, SPIRE2, WASF1, SLC39A5, MAP4, CYBB, VASH2, TRPC3, GPR176, SRRM2, MAPK8IP3, FAM20A, NUDT12, NEK6, SHANK2, STX5, DNAH17, HMGB1, DENND2A, KIF13A, IFNA8, EGR3, NR6A1, RBPJ

Column: peerj-13-20467-s006.xlsx-c5_go_v2023_2_Hs_symbols-Unnamed_420
Genes (424): LIG4, THBS2, ECT2, PPP6C, LFNG, FAM20B, MOB3A, MAPRE2, KAT2B, SMAD4, SNX21, MYO1E, SDR16C5, ITGB1BP1, KIRREL3, DDX3Y, OR6J1, PIK3R6, HES2, NCK1, MAP3K13, STAT2, NFE2L2, GFI1B, SLC23A2, LPGAT1, PHLDB2, MAST4, TESC, HILPDA, SH3GL3, RIGI, FCGR1A, JMJD8, FBXL8, PLSCR4, TUBG2, FGF14, NOLC1, SV2C, PIKFYVE, ERCC5, GMFG, NUMA1, EXPH5, M1AP, QARS1, EHMT1, KLHL42, GPLD1, SCN1A, MAP9, MAPK9, RCN3, XRCC5, LHX9, LIMS2, HDAC9, TBX18, TBL1Y, PAIP2B, PPID, VPS4B, PTPRN2, DAPK1, TNP1, KCNA3, PACC1, TTC3, TCF3, KIF27, CYFIP1, SLC6A9, SELENON, HLA-E, HRC, LPCAT3, FBLN5, RACK1, SNX7, MAFA, LAPTM4B, GBX2, ROPN1, DENND3, KIFAP3, INSRR, WASF2, NPR2, KRT77, EXTL3, PLCG2, FBXO7, POMC, WFDC1, GGTLC3, HNRNPK, KIF13B, DDX60, KANK1, NFS1, PRKAG2, NAF1, IL7R, WNT3A, PCMTD1, RC3H1, CPT1B, PADI2, SOX2, FBXO8, SYT15, LGALS9C, IGF1R, SYNE1, PROX1, PML, SMARCD3, RNF10, IFNB1, INSL3, MFHAS1, SORBS3, TMSB15A, ING1, VAMP8, IKBKE, PPP3CA, NEK2, LTA, PSMB2, GDA, GNAO1, SLC6A19, NDUFC2, CTDSPL, PRMT2, IL5, UBXN1, LGALS3, LAIR1, PARL, GBP2, EIF3CL, FGF10, POU4F1, FSHB, SIPA1L2, HMOX2, PRKCG, ELK1, NEURL1, GFRA1, NLGN4Y, HSPA1B, SPN, EREG, NANOS1, IL12B, F2RL1, VWC2, SIPA1, WDR3, UBR5, LIMD1, FGF1, VAMP2, SLCO1A2, SRGAP1, INPP5B, KMT2D, DMAP1, H2BW1, MEF2C, SIX4, PKD2, P2RX4, SPP1, TWF2, KDM4E, HLX, WNT10B, SLC7A8, WASHC3, MME, TNF, ERCC4, SPO11, SCN4B, MCM10, VPS33A, SAV1, ELL3, KIF19, LIF, DHODH, STXBP3, SMARCE1, PDGFB, TLR5, RELA, SLC25A41, SLIT3, OPA1, NTSR1, PKP1, PPP1R8, E2F1, MAL, PDXP, VASP, EGF, EIF5, CXCR6, THOC3, IL21, SMPDL3B, L3MBTL4, ID1, PTAFR, TRIM28, GGCX, HOXB4, DNAH2, MARCHF10, OCRL, RPA2, EPHB2, SLC1A1, TUFM, SCNN1D, ZFYVE27, KIAA1210, HECW1, DZIP1, DTNBP1, TUFT1, GORASP2, PRKCE, DCHS2, XPC, LATS1, MRPS5, FN1, MAPK3, NEK7, TRPC4, RANBP3L, EI24, IL1RAPL2, OSBPL8, GDF15, PAK3, NRAS, PRKCZ, UBAP1, UPF2, SLC12A3, NRBP1, H4C12, MAD2L2, SIAH3, DPP7, SMAD3, PIN1, SNRPE, HOXA7, KAT2A, SUB1, DRC1, USP27X, CDC50A, TNFRSF1A, ITGB1, SLC17A5, KLF7, ORM2, EGR3, GLIPR1, OR6T1, FGF4, GRIN1, IGSF8, SEC22B, RB1, RND3, KCNS2, SUPT16H, GSTM2, SHC1, SLC25A10, PLAA, RPA3, MASTL, SLCO2A1, GSX2, IL36R, SOS1, MYO1D, DOK4, ECM2, H1-4, TM7SF3, GPRC5A, SLC4A2, PALLD, MED6, JADE3, MYMX, OR1M1, TRPM4, FLOT2, DEFB108B, HDAC10, ZMPSTE24, FADD, OR1L4, SLAMF1, PROM1, SNAP25, NEK8, KRTAP19-4, TGFB1, SLC24A2, SEMA3G, PCID2, IFI16, GSDMD, IKBKB, HOXA13, HRAS, MRS2, DUSP1, OR8U9, PCBP2, NPY1R, GATA2, PTGES3, PRSS33, RANGRF, TESK1, RNASE3, DND1, PROS1, UGT2B15, IL34, PLK4, HTR5A, RPP30, RARA, FBXO45, RBPJL, FIGNL1, HOXB9, STAT4, HDAC5, YTHDF3, NLRP1, EVX1, GABRG2, HMOX1, RAB7A, TIAM2, ZP4, GRHL1, ISL1, PLG, NPHP3, MXI1, ECHDC2, ITGA11, USP6NL, TP53, PXT1, RGN, ULK1, ZDHHC11, NUDT13, PTH, NEFH, WDPCP, GSK3A, HAUS5, LAMTOR2, DNAAF10, YTHDC2, PHB2, OR56A3, EFNA2, USP33, LRBA, GPR179, SNAPIN, OSBPL7, LRRC7, ZNF267, FAS, PIK3R1, MBD3L3, SEMA6B, GCKR, SPINK2, NME8, SLC9A2, MRE11, SPINT2, TAOK2, DGAT2L6, PI4K2B, EFNA1, RDX, SRRM4, CSNK1G2, OPN3, OR8D2, KCNIP2, GGT1, ZNF675, SOX9, CXCL10, TM6SF1, SYVN1, DNAJB2, TRPV4

Column: peerj-13-20467-s006.xlsx-c5_go_v2023_2_Hs_symbols-Unnamed_421
Genes (426): TCF7L2, TNP2, PACSIN1, FNBP1L, HP, INSR, GSK3B, IQGAP1, RELN, FAM170A, ZDHHC12, DEFB109B, PIK3R3, EIF2AK3, PKP2, RNASE6, PRR5, DDX4, OTX2, HOXA2, TCERG1, NEK9, MCM2, ELSPBP1, TRIOBP, KNL1, UBA3, MRGBP, KDR, HNRNPM, VWC2L, MPPE1, PTGDR, ZNF639, WDR36, DMTN, SRGAP2, NONO, UGT2B17, KIT, TEX14, PCBP3, F7, KIF1A, LACC1, SMC2, HMX2, ECPAS, H4C13, PROZ, RNF103, VPS35, EDA, NLRP12, SNX25, GSTO1, SLC27A1, THSD1, PCNP, SOS1, DOLK, OPRD1, WASHC4, MARCHF11, DTX3L, TLR2, PAN2, KLHL7, TP53BP1, SPX, NANOS1, RAD23A, MOB3B, HES3, NR0B1, GPR18, IFNA2, PKN2, PRKG2, SDR9C7, GPNMB, SCNN1G, GGT5, DDR1, KRT20, GCNT1, SKI, FBN1, NEFL, NPPC, FGF13, RPA3, POMK, HRC, SMARCE1, IKBKE, LARGE1, NMNAT1, SLCO1B1, MACROH2A1, DGKA, MRPS6, PRKCH, SMO, SYBU, UPRT, ELFN1, RIOK3, FGF16, ZBED1, IHH, GGNBP2, MBD3L4, MDM2, SRRT, FCRL3, ECHS1, SLC9A1, SIRPA, PANK2, INAVA, PPP3CB, HSPA8, TAF1, YWHAZ, SEMA6C, HABP4, OPTN, ITGB2, PLSCR1, PRSS36, NDUFS1, HMCES, GRHL2, UCHL1, FCHO1, PRAP1, PLXNB3, SYT16, WASF3, SOX9, RHAG, IL36A, GHR, SPINK5, RARB, FBXO10, SLC6A4, MGST2, IL5, RC3H2, MSMO1, KAT5, NMT1, PIR, DENND5A, HOXC10, GEMIN5, NFKB1, RAP1GDS1, SOD1, ITGB1BP1, TUBGCP2, HDAC2, KAT2B, KRTAP19-5, MYO1E, MAP3K4, PLCB1, RBBP8, SPAG9, SPOCK2, SESN2, CYP19A1, GBP5, SPINT3, NCK2, SOS2, GSN, PNKP, TNIK, NUDT14, HES1, DAPK2, VCL, SVIL, FKBP1B, DRD4, LGALS9, TM9SF1, OR1N1, SHOC2, STXBP6, EGFL6, SCN1B, EIF3D, TBX2, KIF14, TLR6, TWIST1, WNT5A, MYO18B, H1-5, EXT1, THY1, LILRB1, EFNA3, EPO, ZNF598, SCIMP, IDE, RAB8A, SUPT3H, OR56A4, XRCC2, CPT1C, P2RX5, PALM, FLRT1, EYA1, MASTL, LRRK2, SLC24A3, IL6, IL12RB1, THOC5, DDX60L, PRIM1, SLAMF8, PSMB3, TM9SF4, SLCO2B1, OR6K2, LMNA, EYA2, EIF2AK2, MYB, TRPC4AP, PDGFRA, PSEN1, ZNF683, MED7, CSNK1G3, SLC7A9, DUSP10, TMSB15B, STAG1, MAPT, GNAQ, SLC24A1, SIPA1L3, MAPRE1, VPS33B, GCM1, HIPK2, PTH, RPP38, OPA1, EMB, MAS1, SEMA4A, MTCL2, PI4KA, TRDN, IKBKG, LTF, FCER1G, HOXA9, LGR4, PITRM1, IFNE, MAL2, EHD1, FBXW7, HLA-F, USP34, NPY2R, MAOB, TAOK3, RPA4, IFT70A, GTPBP4, KCNIP3, KRT78, JUNB, WNT4, VWF, UBE2D3, LATS2, OPRK1, NEURL1, SRP54, KCNA4, DPY30, STAT5B, HTR2A, PFKFB1, EFNA2, PKP3, RANBP9, LILRA5, PLPPR5, HECW2, GNAI1, GRIN2A, OLFM1, SMAD3, OSBPL9, NIN, SOCS1, WNT3A, GPRC5B, ITGAV, MAG, PADI3, DHRS2, GNPNAT1, CTNNB1, ITGA2, RECK, LPIN1, GATA3, RFTN1, MICA, TYMS, SNRPF, LIN28A, NAPA, MYO1G, SCN5A, HDAC7, LAMP3, PLEK, FGF5, SLC7A10, GIGYF2, PANX1, PTHLH, RCC1, OR1L6, OTOG, ROBO1, CXCL11, INPP5F, DNAJB6, OR6V1, USP29, VGF, DNAH5, GABRG3, TNFRSF1B, KDM4F, SLC17A6, MAPKAPK2, DNAH1, PER1, HOXB5, VAMP3, HTR6, PYCARD, RAB11FIP1, PRKDC, VASP, ESCO1, PRL, SIDT2, ROPN1B, PPIE, LRP1, KISS1, DNAAF11, POU4F2, VANGL2, JMY, KCNS3, ULK2, SEC23IP, WDR19, THOC1, PITX1, SLC25A11, ING2, FST, IL21, PCM1, FGF10, FBXO9, E2F7, E2F3, IL23A, PHLDB2, GPSM2, WAPL, DOK5, RHO, TYROBP, SNCA, CYGB, LITAF, NEK7, GHRHR, SLC9A3, YTHDF1, OR8D4, SLC25A42, SLC12A4, TRPM5, RANGAP1, GDF3, ERCC6, LILRA2, ERFE, FAM20C, ZNF268, PTEN, SYNE2, HAUS6, LAPTM5, SP1, RAD51, LRRC43, NGDN, LGALS3BP, PRKAR1A, ZNHIT1, NRF1

Column: peerj-13-20467-s006.xlsx-c5_go_v2023_2_Hs_symbols-Unnamed_422
Genes (421): HES5, PDPK1, FBXW11, RNASEH1, UFL1, TADA3, HOXC11, HPS4, PFKFB2, EFNA3, MED8, HOXB7, H4C14, MCM3, STAG2, KDM5A, THY1, PKNOX1, PTGER3, FOLR2, PRSS2, RBFOX2, HES4, LATS1, FCER1G, DOLPP1, DEFB110, TLX2, WDR4, NLRP2, NINL, MRPS7, LPL, SMAD4, TUBGCP3, SUFU, PLPP1, PAN3, IL10, PIEZO1, ELFN2, MAS1L, SLIT2, IKBKG, DGKD, RASA2, MAP2K6, GIMAP1, PRSS37, KIF2A, MARCHF2, WDR35, INPP5K, SORL1, MYO6, FSTL3, PRKCI, RARG, WNT8A, PPARA, SLC25A5, WDR93, ACKR5, EZR, SEMA6D, NOP10, PDCD6, FLRT2, FGF16, SPAG5, KCNA5, HACD3, TSHZ1, EGFL7, PSMB6, OR1N2, PADI4, PRICKLE1, EDF1, HK2, TOP2A, VPS13C, SOCS5, OR6X1, PACSIN1, DAPK3, PPARD, SLC24A2, IL36B, VDAC3, ITGA2B, ZBP1, WDR5, MAPKAPK3, FGF6, IL23A, ZC3H12A, WFDC1, DSN1, GIPC1, KIT, TCERG1L, FADD, SRGAP3, MTCL3, MREG, PAK1, DUSP1, TCP10L, GH1, FBXO11, HRG, NEDD9, NANOS2, PKP4, HOXA3, ZNF292, KRT79, ROPN1L, LILRB1, ULK3, ECT2, REST, SEMA4B, NF1, SIK2, PLEKHN1, RPS3, SLC7A5, STING1, ST6GAL1, JUP, THOC6, OMP, RNF14, SPHK1, SYK, SELENOM, ECPAS, GSTM1, RHCG, TLR7, LPAR1, SLC4A2, DNAH10, TICAM1, OPRM1, FANK1, SRC, NGFR, SIRT1, POGZ, DNAJB9, HTRA2, MACROH2A2, PLCG2, EHD4, GRB7, CYP4A11, OR1L8, PIK3CD, HACE1, SIRPB1, PLCE1, EDA2R, FAS, FGF17, GCNT2, EYA1, OSR1, LYN, LACTB2, KCNIP4, SLC17A7, P2RX7, MATK, PLA2G7, MYBBP1A, USP44, EME1, SPARC, MDM4, HNF1B, PTGER2, PRLH, PUM2, TPR, IHO1, IL23R, GCM1, SYT17, LCK, SWAP70, CYP19A1, TMED10, SRSF1, VPS54, LRRC19, OR9A2, ENAH, NOMO1, DRAM2, GRIN2B, RALB, ITPR1, TREM2, PRSS56, WNT4, ERP29, HAUS7, SOX11, OPHN1, HSPD1, ITGB2, JAK2, GPR15, HTR2B, FDX1, KATNB1, VAMP4, IFNB1, ECI1, IL13, LIN7A, ITGB3, RAB8B, PRKAR1B, EFNA4, FKTN, RASL10B, IFI6, TRPM6, LILRA2, LAT, UBE2J2, DDR2, GATA4, ITGB6, GNAS, FCHO2, MASTL, MALL, FCGR3A, GSTP1, RARS2, KATNA1, PLA2G15, SMC4, TMSB15C, TNNC1, SEC61A1, GABRP, HNRNPR, PAFAH1B1, MKI67, SMURF1, NPY5R, GHSR, DNAAF2, TAF9, QRICH1, SEC31A, IFNK, SLC12A5, SNCB, DDX41, GRHL3, DGKB, TBX20, NOC3L, TMBIM1, UBA7, NIN, MAP3K5, XRCC4, LRP2, MOB3C, CUL1, PLXND1, OSBP, SPOCK1, GZMB, NUDT15, SNRPG, OTOGL, PCNT, KCNT1, ERCC6L, USF2, PAQR3, HERC1, SEMA4F, PARD3, NEK3, DEFA1, GDF15, PRKDC, INPP5D, SMC3, HDAC3, MYOCD, DOK6, OR56A5, LHX1, PKD2, DNAH7, KIF15, KASH5, NPR2, LMX1A, GNL3, CPT2, ERFE, EIF2AK3, MYO1F, KRTAP19-6, PCBP4, SLC10A7, HDAC9, HOXB1, SNX9, PPIF, PLXNB3, MALT1, LGALS9B, CSNK2A1, NARS1, UGT2B28, MTHFD1L, SPTA1, SLCO1B3, ROCK1, SLC25A12, LILRB2, OR8G1, SFN, INSRR, SLC9A4, MBD3L5, PRIMPOL, SPG21, NR2C2, YTHDF2, RNF11, TRPC5, LRSAM1, KPNA6, DHRS4, CXCL12, KITLG, MRNIP, INS, ZCCHC13, MICB, MARVELD2, ING4, RERE, OTC, TERT, SCRIB, TWIST2, PER2, QPRT, TLR9, PSMB4, STAT6, USP47, KRT5, HMGB1, RCOR1, LRRC56, RPL26, SLC7A11, GFM1, SIRT3, RHOA, EIF5A, FBN2, GPRC5C, RGCC, SLC9A1, IRAK1, WASHC5, NDUFS2, SNX27, WNT2, KIF1B, EIF3E, ESCO2, FGF18, H1-6, KEL, DUSP12, HLA-G, GOLIM4, GDNF, RAB11FIP3, VIL1, RPP40, KLHL8, NIM1K, SCN7A, PRKN, IL6R, ZSWIM8, ZNF827, RAP1GAP, OR6K3, SYNE3, SLCO3A1, VCL, POLR3B, NTRK1, TFG, KLHL1, SPINT4, TNN, WNT5A, RELB, SLC24A4, EYA2

Column: peerj-13-20467-s006.xlsx-c5_go_v2023_2_Hs_symbols-Unnamed_423
Genes (416): KLHL14, PDPN, PSMB5, PRNP, KRTAP19-7, KIAA0319, SEPTIN14, INSR, SYNE4, RNF6, HOXA9, IL23R, EGFL8, IL12B, OPN4, SMURF2, PDCD10, PKD1, ZC3HAV1, LDLR, LAT2, INPPL1, TRPC5, HSPH1, GRSF1, RHOA, TOPAZ1, MAEL, GATA5, PPIA, HSF1, NANOS3, ZEB2, HECA, OTOL1, GPR4, FER, MEN1, NCOA1, IQCF1, LANCL1, LYAR, CUL2, TMEM98, WASL, SOX12, ITIH4, KANK2, RB1CC1, NINL, TEX14, TMBIM6, TRPC6, HMGCR, GDF2, DNAAF3, HADHA, NOLC1, PLPP3, RNF111, EPHA4, OR1M1, GCNT3, HOXB2, ZMYND10, TLR8, RAX, FLNA, LIMCH1, TBX3, SLC25A13, EDAR, DUSP10, PTGS2, ESPL1, KCNJ11, NIT2, ERF, HNRNPU, SLC25A6, PTGER4, EFNA4, DHTKD1, MLF1, CYP4F2, LEP, OPA1, TPRA1, NLK, ECI2, ESR1, ITGA3, IL7, PYGB, PRMT1, ELMO1, NOMO2, LATS2, OTOF, XRCC5, NR6A1, PLPP2, UBE2L3, KCNA5, EDIL3, OR6K6, PMEPA1, MAP3K7, LRWD1, SPI1, ROS1, CXCL6, PAK2, OR9A4, FBN3, GIT1, KIF1C, GPRC5D, WDR62, PMP22, HTR2C, MACF1, TJP1, SDCBP, PHB1, RNASEH2A, SLC24A5, ROCK2, LIN7B, SRC, WNT5A, DGKD, LMX1B, EHMT2, SORBS1, SLC22A2, PLSCR1, VAMP7, TAF1, THOC7, F8A1, SLC12A6, PACSIN2, SLC9A2, FCHSD2, RBPJ, GPR183, ECRG4, NHERF1, TMEM106B, KAT2A, EYA3, DNAJC1, WASF2, SEMA4C, IFNG, DEFB118, MBLAC1, INPP5K, LILRA4, KIF2B, H4C15, SNCG, LAMP1, FGF7, HAUS8, MTM1, MYO7A, SLIT2, HYDIN, SLC24A3, SLC17A8, STARD13, UBE2A, PRSS38, SLIT3, SPIDR, GRIN2C, WDPCP, PLEC, VWA2, MCM7, SHROOM2, LRIG2, FKBP1A, EFNA5, CRABP2, PRKCQ, GABRQ, MYOD1, HFE, PRKAR2A, PADI6, STAP1, SRSF10, FASTK, HAMP, LGALS9C, PTEN, SLC11A1, ITLN1, NLRP3, GDF15, RASA3, ZNF300, FBXO17, RIGI, POLR3C, LRGUK, SYT2, SMAD3, MYO1G, GZMM, GIP, EIF3F, GSTM2, P2RY1, TCF25, LRRK1, EIF5A2, TDG, KCNA6, LILRB4, TWSG1, FDX2, SCN8A, MRPS9, POLDIP2, EIF4G2, TTC39C, DRD2, FBXW11, SEC31B, HPSE, DEFA1B, KDM5B, TUBGCP4, IL10RA, MRE11, KATNAL1, ZNF540, H1-7, MAP1A, MBIP, KIF16B, HAS1, LRRC8A, NEFH, RAP1GAP2, HOXC12, FLRT3, PM20D2, LIF, DNAI1, SH3GLB1, INSM1, GNAZ, HOXB9, PRKAR1A, NTRK2, VILL, PLAA, TMSB4X, MC4R, MSH2, PRMT2, PLPP1, IRGM, SNX3, CYP1B1, TMEM132A, ITPR2, PPIG, DAPL1, STK11, MYBL1, GRID2, REN, RPRM, RACK1, TNR, USP4, SLCO4A1, KRT8, DPAGT1, IL2RA, TRPM7, IFT20, VDR, FBXW4, NR1D1, VCAN, SIRT4, HEY2, FGF17, SYN1, FSTL4, PCF11, MAPKAPK5, SNAI2, KLHL9, SLC8A2, KRT9, OSR2, HES1, WDR43, MIMS2, WDFY1, PIEZO2, PPARD, ERO1A, TTL, FGF18, IL15, KCNT2, RABEPK, PI4KB, MARVELD3, DNAH11, IL11, MICA, GFRAL, HDAC4, SPPL3, PARP6, TNNC2, SOCS6, SMC5, STMP1, USP8, OXSM, MAML1, ULK4, SPHK1, TLE6, PLA2G2D, PTK2, EME2, TBL1X, SUMO1, HES5, EZH2, OSBPL8, NLGN1, PARD6B, SLC26A2, MAX, RMDN3, RET, ST6GAL1, SMAD7, PROK1, HOXA4, FGF2, DUSP16, GNL3L, GFM2, RFFL, MTHFS, DGKQ, RRM1, KLK1, CSNK2A2, SPOCK2, DDX42, RAB11FIP5, HNRNPA0, SPOCK1, SLC9A5, SIRPG, ZZEF1, SEMA7A, KLF4, PDZRN3, PRORP, NUDT16, RAB23, IL36G, SIRT1, OR6Y1, PSMD10, MARCHF3, NEO1, GH2, TICAM2, DST, GOPC, SYNJ1, WT1, SELENOT, DNAH8, WNT2B, MB21D2, ZCCHC3, EDEM1, NOP14, PFKFB3, UGT2B7, VAMP8, OR56B1, FOSL1, NDUFS3, GJA1, STAG3, REXO2, PARN, ITGB4, REC8, IFNW1, VIM, SPINK1, DEFB112, SPATA18, YTHDF3, SLCO1B3-SLCO1B7, LOXL2

Column: peerj-13-20467-s006.xlsx-c5_go_v2023_2_Hs_symbols-Unnamed_424
Genes (422): LIG4, CUL3, RENBP, XIRP2, DNAAF4, IFNL1, FLOT1, OR7A10, HADHB, WNT5A, UBL4A, TMSB4Y, NONO, NMUR1, XRCC6, MYO1H, DKK1, ZDHHC12, CDC50A, KCNU1, PML, MSH3, PRPH2, CRAT, LAX1, ELANE, TCP10L, RABGEF1, ZNF319, SMARCA2, POC1A, HOXB9, LYZL4, HDAC5, EDEM2, PMF1, DNAJC10, DHX30, TNF, RNASEK, LOXL3, MCRS1, TEAD3, JAK2, NISCH, GRXCR1, RND1, PRRX1, MBTPS1, RBP4, RPS27L, IRAK1, NUDT17, IRS1, MRNIP, VWCE, ERG, MAFB, VEGFA, OR56B2, HOXA5, HECTD1, IL16, TNNI1, NR1H2, SLC9A6, TLN1, METTL14, GPRC6A, DENND6A, MRS2, GK, HNRNPAB, VRK1, PPIF, SYN2, PTK2B, TPGS1, FAXDC2, STAP1, ELMOD1, HES5, FMR1, OR8G3, IL1A, ITGA4, EYA4, SUSD4, SNW1, CYP51A1, LIF, LEP, KNDC1, LIMK1, PLN, PFKFB4, MTLN, PACSIN3, MAMSTR, OPHN1, PTK2, LRRC8E, RBM24, SERP1, HOXB3, ID2, TMED10, GOLPH3, OR1Q1, LIMD1, PRKCZ, WDR11, FKBP1B, HAP1, VPS16, MAP3K7, IGF1R, MIF, ITGB5, SMCR8, IL1B, SOX13, RAPGEF2, STK39, PPARGC1A, PARP6, KIF2C, RRM2B, PID1, PKD1, INS, SLC12A7, MARCHF4, EFNB1, EIF3A, SLC25A23, EIF5AL1, KDM5C, PSRC1, NME1, SLC22A12, DAXX, WDTC1, SPHK2, PCID2, PARK7, RNASEH2B, SCN9A, LIN7C, RAD9A, EED, TRPM8, IL2RG, KRTAP19-8, POLR3D, OPRD1, TBX5, KLHL17, ECT2, RGMA, ITPR1, DRD3, F8A2, SMAD7, SRSF11, PEF1, ESRRB, HTR3A, GJB1, RPS14, SPATA33, NLRC5, OR1N1, IL36RN, FGF20, SPOCK2, PNLDC1, LGMN, EFNA5, NEK6, KCNH5, MAP4K2, MAPKBP1, NKX6-1, TXLNG, ITPR3, DGKE, DNMT1, SLCO1C1, SLC9A3, SLC2A10, LZTFL1, KDM2B, SOX12, NRIP1, WASF1, LAMTOR1, ST3GAL4, DSE, ZAR1, DTL, ZDHHC20, GOSR2, SLCO4C1, MCTP1, KLHL20, TAF3, NR1D2, PYGL, SPOCK3, KCNJ14, SRSF6, IL27, UBE2B, NBAS, DDX43, CXCL9, GSTM3, PAK3, PAM, ICAM1, NLGN2, P2RY1, SYK, FEV, RAN, EDN1, OR6M1, SHARPIN, SRC, DEFB113, OSR1, EMP2, PHC1, WDR73, LSR, SEMA4D, SLC11A2, SEC22A, CYP7B1, GGA3, RPL10L, SLC25A14, MYBL2, HM13, HOXC10, FBXO2, RFPL1, PKD2, OR9G1, H4C16, PLAU, SMC6, STAT2, RBX1, RIOK3, MBD5, KIF20A, TMC1, TBL1XR1, SNX30, NOP2, PLS1, SNU13, TREX1, SIRT6, HSP90AA1, TLR3, KRT80, ZMYND8, RELA, WDFY2, HRG, GABRR1, MTSS1, FGF19, MAP1B, SLC26A1, WIPF1, PPIH, GRIN2D, FBXW5, SPRY2, H2BC10, HMGCS2, SYT3, SMAD4, LRRK2, DRC9, HDAC3, UMOD, OTUD7B, GPR19, WDR1, TTPA, PLPP3, GGNBP2, FER, LAP3, WDR46, KAT5, RIDA, DNAH12, DUSP12, NUDT16, LIMK2, NCOA6, SNTA1, H1-8, FERMT1, TOX, IGF1, OVGP1, PROX1, USP44, PRRT1, F2, PTN, MED20, ROCK2, VGF, TAFAZZIN, WNT7A, LRP4, MN1, GPX1, IL7R, DNAH9, FOSL2, HES6, TAF10, SNAI1, INTU, PRKAR2B, SLAMF1, DPM1, HAS2, GIT1, PSMB6, IL12B, LARGE1, PLSCR3, KIF17, GNB1, RHOH, TTLL1, PAX6, PLA2G3, TMEM138, NDUFS4, NES, TLR9, PDCD5, DEFA3, FGF18, EID2, GHR, SLC18A1, TRPC7, SEC61A1, LILRA5, MDGA1, FCRL3, TUBGCP5, NLRC3, MYOG, POLQ, PTGES3, GJC2, KAT2B, GATA6, PARP16, XCL1, TFAP4, SORBS2, EPHA7, LRRFIP1, GDF3, GCNT4, PELI1, RASA4, HPRT1, SLC8A3, KCNA7, EVI2B, FGF8, KLK10, INSM1, NCF2, THRAP3, SLC24A4, KIAA1755, STARD8, GDI1, SEPTIN4, PAQR3, FUT1, TRPM4, FAM3A, DUSP19, SLC12A2, EDC3, ROPN1B, MCPH1, KATNAL2, PLK1, SLC27A4, EIF3G, HOXC13, RNF112, RAB12, CTBP1, FBP2, SVIP, METTL1, P2RY12, SHH, HFE, FAIM2, GSK3B, NOMO3, VANGL1

Column: peerj-13-20467-s006.xlsx-c5_go_v2023_2_Hs_symbols-Unnamed_425
Genes (412): NCOR2, NOP53, UBL4B, PSMB7, WNT1, ID3, CYRIB, MECP2, LILRA5, WDR19, ITGA5, MED21, GSN, POT1, H4C2, SLC18A2, MAN2A1, IGF1R, IPO5, INSM2, FAM151B, VEGFC, PRPF19, LLGL1, FOXE3, ICOS, KCNAB1, EDNRA, HAS2, OR9G4, TBX6, MCTP2, TDG, TIA1, GREB1L, KRTAP2-1, WWC1, POLR2J, DRD4, LTBP3, SLC9A4, NEUROG3, RTEL1, EFNB2, SIRT7, DSEL, IL17A, GK2, GPER1, OPRK1, NR1H3, SNX4, HEXA, MBTPS2, RNF113A, HOXA7, KCNV1, HNRNPC, RPL39L, VANGL2, P3H1, MYC, HES7, TMEM126A, KIF18A, KRT81, FBXO21, HDAC6, TLR4, SERP1, ELL3, GABRR2, WDR55, DEFA4, TBC1D20, FERMT2, MACROH2A1, LYZL6, HTR3B, XIAP, MSTO1, RAPGEF2, LAMTOR5, ZFYVE1, KRAS, GHITM, EIF3H, PTK7, HMGB1, PELI1, KCNJ16, ZBTB16, RPS6KB1, GLDC, SMPD3, IL36B, KLK11, SERPINA7, LRRK2, PGAM5, WNK1, SLC12A2, GJC1, PGLYRP1, GRIN3A, OVOL2, SOD2, PTGFR, ZDHHC18, RASA4B, EDC4, VMA21, PAMR1, LYL1, EIPR1, TRPV1, FEZF1, NME2, DGCR2, IL9, RRAD, IRAK2, PSTK, GUCD1, XRRA1, SIAH3, NUDT16L1, KXD1, STAT2, TMED2, GNB5, NR2E1, VRK2, STX3, SNAI2, RAB13, SRC, OR56B4, PLCG2, SMIM22, KLHL20, SYVN1, GPSM2, NDUFS5, CREB1, PYGM, PTPN1, FERMT1, SLC24A4, MTOR, ST8SIA1, RORA, PSAP, MAP2, KDM8, MYOM1, OR6N1, GDA, HMGN1, HOXB4, GRXCR2, PSPN, SMCR8, LIMK1, SLC11A1, METTL14, MARCHF5, GCM1, HAX1, GGT1, ELAPOR2, JAM3, SMCHD1, SORT1, GH1, RELA, RAC2, LRRC32, RFX4, KDM5D, STXBP5, EDA2R, PRKG1, RNASEL, H2BC11, OR1S1, UCMA, DTNBP1, FBXW7, EZH2, DPM2, RBPJ, KDM5B, SOCS1, NLRP5, F8A3, SERPINF1, PPP1CA, SOX4, PSMD10, JAK2, F2R, PDCD6, CTBP2, NSUN2, MST1R, OPN4, FXR1, DLG4, DHX32, MAPK1, PLXNA4, SPG11, RBX1, FRMD7, LILRB1, STAT5B, FGF19, HOXC11, MDFIC, HGF, FLNA, HBEGF, TAF11, PKD1L1, DEFB114, DDX46, LRP4, PNP, POLR3F, STRA8, XBP1, SPN, KATNB1, DNMT3A, ETAA1, SRF, SYT4, HEG1, KCNJ8, SLC38A10, PAFAH1B1, CXCR2, IL37, PLPP6, UBE2C, PHF1, EEF2, TRPM1, KAT5, MKKS, SCNN1A, PDLIM5, DNAI1, HR, SLC12A8, FGF9, IL18, RBKS, LZTS2, PLK3, ELMOD2, TMEM150B, GDF7, PPIL1, SLC25A27, SYK, IRGM, NOP10, IL33, IQCN, NOD1, CDC50B, SYT11, CUL4A, SLC25A15, TRIM75, PKHD1, HOXC4, TTLL11, MNAT1, SPOCK3, HRG, WDFY4, SNAP25, PTCH1, FGF2, PRKCD, IGFBP1, RPS15, TNNI2, TAOK1, KCNA1, PTPN11, TUBGCP6, LRIG2, RASA1, FGF23, MAG, ZDHHC8, EFNB1, PLCG1, ENDOU, KIF3A, SLC12A4, MARCO, ESCO1, GP2, VPS25, EDN3, EPHB1, SLCO5A1, RNASEH2C, SOX13, PRSS41, SMAD3, FANCA, DNAH14, FBXL22, TNFRSF1B, PCIF1, SYN3, OR1N2, TMC2, EIF2B1, IMMP2L, KIDINS220, LARP7, DUSP22, SHOX2, PPM1F, TFDP1, ISCU, ITGB6, TLN2, TUBB2B, GJC2, MYO3A, STAP1, DUSP16, METTL16, P2RY6, SPECC1, CYP8B1, IL34, OR7A17, HSP90AB1, XIRP1, DNAAF5, SLCO2A1, SEMA4F, LARGE1, PLSCR4, NLRC5, SMARCA4, PRKD1, OR8G5, NOX1, POC1B, NUDT18, LIPA, SEC22B, MSH4, RIPK2, MTSS2, WNT5B, PNMA3, UMPS, XK, DGKG, EYA1, SRSF12, PAX2, DNAJC3, REPIN1, FBH1, ZNF33A, NLGN3, MC4R, FLOT2, TBX21, DBH, PIGA, TRIAP1, VPS18, SPRED1, IFRD2, AFG2A, TNFAIP1, NEK9, VTN, NCF4, KIF20B, RPGRIP1L, NOD2, OSTN, RYR1, PLXNB2, PARM1, GLI1, RND2, HRNR, MBD2, TRAK1, SLC9A7, PATJ, LEPR, RGS2, LEF1, PASK, MDFI, SLC24A5

Column: peerj-13-20467-s006.xlsx-c5_go_v2023_2_Hs_symbols-Unnamed_426
Genes (409): PCSK7, DGCR6, KIF3B, CUL4B, DAB2, SORL1, HOXC5, TAF11L10, SPARCL1, MAPK3, DNAI2, KDR, KLK12, NR3C1, RNF125, LPAR1, PTGES3, FANCD2, RASA2, TMEM150C, FERMT3, NOP58, PTPRO, HMMR, OAZ3, RD3, MEF2C, SLC25A33, KIF21A, PTN, SCNN1B, LNPEP, MT3, OR9G9, SEMA4G, WNT8A, PIGB, PNPT1, OPRD1, NODAL, FZD3, DDX47, LAMTOR1, NLGN4X, MAGI3, GLS, FGF20, YAP1, H2BC12, SSTR4, SPOP, MELK, SPTLC1, DEFB115, IRAK1, EIF3I, FGF2, MCM2, DPM3, IL36A, HMOX1, MARVELD3, RACGAP1, NDUFS6, SYT4, ELAPOR1, HSPA8, STK4, TRPM2, IL3RA, RCN1, HESX1, PKP2, ENKUR, PTCH2, SPECC1L, GPER1, RORC, SLC12A2, STX4, SRPX2, KCNA10, SERPINA5, HOXB5, LARGE2, OPRM1, DLL1, RERG, XIRP2, UBE2B, RRAGC, PCLAF, ELOVL3, DCC, TSPO, DHX36, KDM6A, GABRR3, TLR2, DNAAF6, LILRB4, TMEM35A, PDE6G, PODXL, PDE12, POFUT2, NCKAP1L, PCDH1, TBXT, SLC12A3, IGF2, LRRK2, UBE2D1, SMARCB1, PELI2, SFRP1, HDAC7, PAX6, GTF2B, TFDP3, DEFA5, TRPV2, HOXC13, SOX2, EFNB2, LIG4, SLC17A7, QDPR, LTF, KRTAP2-3, PPIL2, GREM1, RYR2, HGS, PPHLN1, ITGA6, TNFRSF21, ELMO2, LRP3, XCL1, XBP1, PATL1, MCU, TLK2, KRT82, METTL3, VAX2, EYA2, HES1, KCNK4, TTLL13, CRMP1, PGLYRP2, SLC39A1, NAAA, GRK1, HSP90AA1, KIF13B, PLK5, FBLN1, OR8H1, MT-ATP6, EIF2B2, PHF10, SLC12A5, GSC, HDGFL3, WAS, SLC26A11, ELMOD3, IGF1, IRF1, FLT4, IL4, RAPSN, SMPDL3B, TBX21, KARS1, NCSTN, VNN1, PSMB8, WRAP73, OXSR1, NEDD4, SNAPIN, EDNRB, SEPTIN1, NOX5, SMG1, EZR, NOP56, VRK3, LUM, LARP7, ZDHHC5, SPRY1, DNAH17, POLA1, PAH, ARK2C, TRIM39, GML, KRIT1, GLMN, UFL1, MYCL, RIPK3, KCNAB2, PRKD2, EEFSEC, TBC1D25, RNASEL, DAAM2, PTH, USP47, RSPH1, TLR8, NR2E1, EEF1A1, SRSF2, ITGA1, GRIK3, MSH5, YES1, GCNT2, FABP3, STING1, NELL1, GHRL, NOD2, SYNJ1, RASAL1, PLCG2, PSMD10, IL17F, TMEM109, M6PR, SLC30A1, LILRB2, DNTT, PACSIN3, LZTFL1, SLCO6A1, EPHB2, HDAC1, SLC25A12, RPTOR, ITGB7, PKD1L2, DSTYK, PPP1CA, MAP4, SNCA, RPS3, POU2AF1, MALT1, WDR81, FBXO22, KIF18B, MAF, NUDT21, ZDHHC9, LMAN2, DGKH, FGF1, MKLN1, SLCO2B1, DUSP26, LITAF, MOS, PALB2, STXBP5L, IRF2BPL, TDP2, NPM1, UBL5, RNF114, PSME1, DUSP19, PMEPA1, IL18R1, PDZK1, STAT1, HCRTR1, LDOC1, ZBTB46, RGMA, FLOT1, SLC9A8, S100A11, TNNI3, GK5, RUVBL1, MYOM2, TMBIM6, HSPA2, LGI1, NOX4, MDM2, GUCY1B1, RERE, OR5A1, SLC18A3, TRIM46, SOCS5, MBD3, FGFR1, RGS4, LLGL2, FEZF2, HNRNPD, GPR20, MARCHF6, KATNBL1, EEF1E1, SYT5, STAT3, FBXW8, ZNF207, WDR77, DTX4, PRKD1, HSH2D, PTPN11, GNG2, HTR3C, RAB15, P3H2, PTGS2, ID4, H2AB1, CTPS1, DNPEP, SHTN1, VPS28, FOXF1, FARP1, KHDRBS1, EFNB3, SLC25A16, TENT4A, SPI1, GFPT1, TULP3, KCNJ2, NME7, HCCS, VPS45, MAP1B, HMCN2, MTTP, TRIP13, SMCR8, PLTP, SIRT4, ICOSLG, SYT11, TPM1, EXOC1, NUDT19, WDR35, ZNF33B, SERPINI1, LRP8, IRAK4, GPM6B, EDAR, JPH2, WDR6, INCENP, ING5, ESCO2, SPON2, OR1S2, RPS16, SOCS3, RC3H1, MYO3B, KLHL24, FGF8, F2RL3, H4C3, GNAI3, GDNF, SUN1, POLR3G, PAK2, PRKN, CXCR4, SNX5, KAT7, TMED9, PPP1CB, HOXA9, TNF, PLCL2, PDPN, FERMT2, PGAP1, KCNV2, IRX3, PLXND1, FRMPD4, SLC12A9, OR6N2, AFG2B, DUSP3, NEXN, IGFBP2

Column: peerj-13-20467-s006.xlsx-c5_go_v2023_2_Hs_symbols-Unnamed_427
Genes (414): SMG5, PCDH10, SPRY2, H2BC12L, UBE2C, TTLL3, SAPCD2, VCP, DUSP22, PPIL3, NDE1, ENO4, DUSP1, DAPK1, KIF21B, TCF3, GRHL2, HAP1, ITGA7, FBXW7, DNAI3, FAXDC2, HNRNPLL, SNX6, LGMN, FEM1A, HSP90AB1, SLC26A2, HTATSF1, MYORG, PTPN2, KCNA2, SYTL4, FGF20, WARS1, SLC16A1, RNF135, IL36B, IL4I1, PNRC1, SNAI2, HOXB1, WLS, TRPV3, PPP1R10, PLET1, IGFBP4, ZG16, SYCE1, RPUSD3, SLC27A1, SPTBN1, KRT83, NCOR1, PLA2G10, TSSK1B, GAL, KCNJ3, VCAN, SIRT5, ZBTB7A, MSH6, RPS17, HEPACAM2, RARB, LMBR1L, FMN2, POU2AF2, SRFBP1, PTCH1, STK25, KCNMB1, NLRP6, EFNB3, ZNF341, SPP2, OPRK1, LNX1, WDR74, OSBP2, RALB, GLA, RRAS, DPEP1, TMEM37, HDAC2, HMOX2, PATL2, PSME2, SGPL1, MBD3L1, NOL3, SOS1, VAV1, OR8H2, TECPR1, DIABLO, SLC25A18, DNAAF8, NONO, IER3IP1, PMF1, NLGN4Y, NCKIPSD, IL19, EFL1, ELP3, H2AB2, TMEM201, IL4, KDM6B, NDUFS7, MECP2, LOXL3, GRK7, MRE11, KNCN, FLOT2, CUL5, RASAL3, GORASP2, TGFB1I1, LRRK1, ST8SIA2, MCM3, NELL2, PRKN, PRKD3, POU4F1, DGKI, TNNI3K, JUP, OR6P1, OR7A5, SNX9, DNAH2, MTCP1, PCSK1, SIAH1, WASF1, TNR, F11, POGLUT1, FARP2, PGLYRP3, RYR3, DVL1, OR2A1, MYO5A, TNF, KRT18, KIF1A, FOXG1, H4C4, ELOVL6, DUX4, STAT3, PCDHAC2, HTR3D, GNRHR, FES, CTPS2, HADH, PTHLH, OR1Q1, KCNAB3, LILRB4, ITGA6, SYP, ELOVL1, ISG15, ZNFX1, SLC25A13, SOX2, KEL, YES1, ID2, TWIST1, TARBP2, RAB8B, RASA3, RNASET2, FBXO27, TMEM163, REST, MAPKAP1, FGF10, TNFAIP3, PFN1, GHSR, GPR21, VTI1A, WDR91, NRARP, EMILIN1, MAS1, KIF19, KCNK2, GNA12, NUDT2, ZFP36, LATS1, PSMB9, EGF, GLS2, TAF11L11, TICRR, RNF115, PNP, DDX49, GRK1, PRLH, TRA2A, NME3, RRM1, TRIP13, PCSK9, RB1CC1, RD3, HES5, RIPOR2, FFAR4, SPINK5, SUSD4, OR5A2, OCA2, GSDME, SERPINE2, NOP58, SMURF1, RNF6, RPS6KB1, YWHAG, MLST8, MAP7, PPP1CC, GPNMB, KLK13, RC3H2, MAFA, KIF20B, NPHP4, IRAK2, CROT, DEFB116, IRF7, FGFR3, XPR1, FBXO28, YEATS2, SRSF3, SUCNR1, RHOQ, WNK1, ZBP1, PAQR3, MACIR, PPM1F, POFUT1, ING2, KEAP1, LYAR, TDRD3, KIF3C, PDE6H, MYCN, TERB1, SLC18B1, SOX4, LRP5, STX3, INHA, HCRTR2, GIT1, SLC9B2, EIF2B3, ITGB8, FGF1, FAF2, SEZ6, MAN2A1, EEF1A2, PCOLCE, LAMTOR2, EYA3, NPC1, LRP4, UBR5, SYT6, DEFA6, RUVBL2, IL6, PPP1R16B, EFCAB7, FABP5, HOXC4, NPM1, HIGD1A, SEPTIN10, EFNA1, NPAT, TRIM67, SLC30A8, TLR9, PAX2, HMGB1, HOXB6, SPPL2B, PTRH1, LST1, HHEX, TRPM3, PELI3, YBX3, WDR44, DPY19L1, NFASC, MDN1, EPS15, NR4A2, SPTLC2, SEMA5A, EDEM1, FSCN1, SNCA, PHF19, MVB12A, PIGC, DUSP6, DAB1, SLC26A5, RAB21, HOXC6, SCNN1D, CYB561, SWAP70, GFPT2, TUSC2, IGF2R, GHRL, TMEM129, MEX3D, MERTK, MACROH2A1, IL17RA, KCNJ8, STK11, P2RX1, GDF10, HDAC8, RSPH6A, EIF3J, EXOC2, ESR1, SLC39A14, GMNC, LPAR3, SPG11, DHPS, MDM4, IRX5, GPR143, SLCO3A1, SLC30A10, LCN1, HNRNPU, PARK7, DMBT1, RGN, SLC9A9, PGAP3, LILRA1, LEP, MAP2K1, TPM2, LIPT1, PTK2B, YY1, UBE2D2, PTPN6, SNX18, FGF9, PMEL, IGF2BP1, METTL4, SLC12A6, RHOA, KIF11, SLC13A2, PELO, PTK2, MT-ATP8, PTEN, POLE, MESD, HSPB1, VSIR, NSFL1C, KRTAP2-4, HEY1, DCUN1D3, FGF21, LYN, NUDT5, ME1, PDCD10, OR9I1, PKD1L3, TCAP, PPP1R13B, IRF2, MBIP, PEX1, FZD4
